Paper: PMC10776601 (part 26 of 47)
Source: Rummagene, which extracts columns of genes from supplementary tables. Genes are given as human symbols even where the study used another organism, and not in the table's order.

Column: 41598_2024_51427_MOESM2_ESM.xlsx-8_ShScr_TMZ_Jensen_Enrichr-Unnamed_749
Caption: DMSO and shMfn1 TMZ cells, respectively, detected in three replicates per condition (Supplementary Dataset **S1**)  Supplementary Dataset S1
Genes (10): ALDOC, CAND1, CMPK1, COMT, FBLN1, FBLN5, GMDS, NQO2, SIRPA, UGP2

Column: 41598_2024_51427_MOESM2_ESM.xlsx-8_ShScr_TMZ_Jensen_Enrichr-Unnamed_750
Caption: DMSO and shMfn1 TMZ cells, respectively, detected in three replicates per condition (Supplementary Dataset **S1**)  Supplementary Dataset S1
Genes (10): ALDOB, CMPK2, FBLN5, GMDS, MAPK1, PDIA3, PTGES3, PVR, SDCBP, UGP2

Column: 41598_2024_51427_MOESM2_ESM.xlsx-8_ShScr_TMZ_Jensen_Enrichr-Unnamed_751
Caption: DMSO and shMfn1 TMZ cells, respectively, detected in three replicates per condition (Supplementary Dataset **S1**)  Supplementary Dataset S1
Genes (10): ALDOA, BPNT1, CNDP2, DPP7, FAH, GMDS, MAPK1, NSF, SDCBP, STAM2

Column: 41598_2024_51427_MOESM2_ESM.xlsx-8_ShScr_TMZ_Jensen_Enrichr-Unnamed_752
Caption: DMSO and shMfn1 TMZ cells, respectively, detected in three replicates per condition (Supplementary Dataset **S1**)  Supplementary Dataset S1
Genes (10): APLP2, ATP6V1A, BPNT1, DPP7, EFTUD2, LAMB2, MAN2A1, MAPK1, MAPRE1, RAB11B

Column: 41598_2024_51427_MOESM2_ESM.xlsx-8_ShScr_TMZ_Jensen_Enrichr-Unnamed_753
Caption: DMSO and shMfn1 TMZ cells, respectively, detected in three replicates per condition (Supplementary Dataset **S1**)  Supplementary Dataset S1
Genes (10): ANXA11, AXL, BASP1, BPNT1, COBLL1, GALNT2, IDI1, LAMB2, MAN2A1, RAB7A

Column: 41598_2024_51427_MOESM2_ESM.xlsx-8_ShScr_TMZ_Jensen_Enrichr-Unnamed_754
Caption: DMSO and shMfn1 TMZ cells, respectively, detected in three replicates per condition (Supplementary Dataset **S1**)  Supplementary Dataset S1
Genes (10): ARHGDIA, CAPZA1, COBLL1, COPB2, CSTB, EPDR1, GALNT2, LAMB1, LAMB2, UAP1L1

Column: 41598_2024_51427_MOESM2_ESM.xlsx-8_ShScr_TMZ_Jensen_Enrichr-Unnamed_755
Caption: DMSO and shMfn1 TMZ cells, respectively, detected in three replicates per condition (Supplementary Dataset **S1**)  Supplementary Dataset S1
Genes (10): ATP1B3, ATP6V1H, C1RL, COPA, CST6, GALNT2, LAMB1, QPCT, SOD2, UAP1L1

Column: 41598_2024_51427_MOESM2_ESM.xlsx-8_ShScr_TMZ_Jensen_Enrichr-Unnamed_756
Caption: DMSO and shMfn1 TMZ cells, respectively, detected in three replicates per condition (Supplementary Dataset **S1**)  Supplementary Dataset S1
Genes (10): ARHGDIB, ATP6V1H, CAPZA2, COPB1, LAMB1, MAPK14, MYH11, PDIA6, PURB, SOD2

Column: 41598_2024_51427_MOESM2_ESM.xlsx-8_ShScr_TMZ_Jensen_Enrichr-Unnamed_757
Caption: DMSO and shMfn1 TMZ cells, respectively, detected in three replicates per condition (Supplementary Dataset **S1**)  Supplementary Dataset S1
Genes (10): ATP5MF, ATP6V1D, COTL1, CST3, CTNNB1, FBLN1, HSPE1, MAPK14, MYH11, SOD2

Column: 41598_2024_51427_MOESM2_ESM.xlsx-8_ShScr_TMZ_Jensen_Enrichr-Unnamed_758
Caption: DMSO and shMfn1 TMZ cells, respectively, detected in three replicates per condition (Supplementary Dataset **S1**)  Supplementary Dataset S1
Genes (10): ATP6V1D, FBLN5, HDLBP, HSPE1, MAPK14, MYH10, NT5C, PDIA4, SIRPA, SOD3

Column: 41598_2024_51427_MOESM2_ESM.xlsx-8_ShScr_TMZ_Jensen_Enrichr-Unnamed_759
Caption: DMSO and shMfn1 TMZ cells, respectively, detected in three replicates per condition (Supplementary Dataset **S1**)  Supplementary Dataset S1
Genes (10): COMT, HSPA9, HSPE1, LIMA1, MYH10, PDIA3, SDCBP, SOD1, SOD3, TUFM

Column: 41598_2024_51427_MOESM2_ESM.xlsx-8_ShScr_TMZ_Jensen_Enrichr-Unnamed_760
Caption: DMSO and shMfn1 TMZ cells, respectively, detected in three replicates per condition (Supplementary Dataset **S1**)  Supplementary Dataset S1
Genes (10): DPP7, GALC, HGS, HSPA9, LMNA, MLKL, NSF, PVR, SOD1, SOD3

Column: 41598_2024_51427_MOESM2_ESM.xlsx-8_ShScr_TMZ_Jensen_Enrichr-Unnamed_761
Caption: DMSO and shMfn1 TMZ cells, respectively, detected in three replicates per condition (Supplementary Dataset **S1**)  Supplementary Dataset S1
Genes (10): CNDP2, DCPS, GALC, GALNS, HSPA4, MAN2A1, MLKL, MYADM, POSTN, SOD1

Column: 41598_2024_51427_MOESM2_ESM.xlsx-8_ShScr_TMZ_Jensen_Enrichr-Unnamed_762
Caption: DMSO and shMfn1 TMZ cells, respectively, detected in three replicates per condition (Supplementary Dataset **S1**)  Supplementary Dataset S1
Genes (10): ACTC1, APLP2, CBR3, CBX3, CMPK1, COBLL1, EFTUD2, GALC, GALNS, HSPA4

Column: 41598_2024_51427_MOESM2_ESM.xlsx-8_ShScr_TMZ_Jensen_Enrichr-Unnamed_763
Caption: DMSO and shMfn1 TMZ cells, respectively, detected in three replicates per condition (Supplementary Dataset **S1**)  Supplementary Dataset S1
Genes (10): ACTC1, ANXA11, BASP1, CBX3, CHMP4B, GALNS, GNPDA1, NONO, NQO2, UAP1L1

Column: 41598_2024_51427_MOESM2_ESM.xlsx-8_ShScr_TMZ_Jensen_Enrichr-Unnamed_764
Caption: DMSO and shMfn1 TMZ cells, respectively, detected in three replicates per condition (Supplementary Dataset **S1**)  Supplementary Dataset S1
Genes (10): ACTC1, ARHGDIA, ATP6V1A, ATP6V1H, EPDR1, GNPDA1, IDH2, NONO, PTGES3, XPNPEP1

Column: 41598_2024_51427_MOESM2_ESM.xlsx-8_ShScr_TMZ_Jensen_Enrichr-Unnamed_765
Caption: DMSO and shMfn1 TMZ cells, respectively, detected in three replicates per condition (Supplementary Dataset **S1**)  Supplementary Dataset S1
Genes (10): ATP1B3, C1RL, COPB2, GLB1, GNPDA1, IDH2, MYH11, SORBS1, TBCA, XPNPEP1

Column: 41598_2024_51427_MOESM2_ESM.xlsx-8_ShScr_TMZ_Jensen_Enrichr-Unnamed_766
Caption: DMSO and shMfn1 TMZ cells, respectively, detected in three replicates per condition (Supplementary Dataset **S1**)  Supplementary Dataset S1
Genes (10): ARHGDIB, ATP6V1D, AXL, CD9, EIF2S2, GLB1, PDIA6, PMEL, TBCA, XPNPEP1

Column: 41598_2024_51427_MOESM2_ESM.xlsx-8_ShScr_TMZ_Jensen_Enrichr-Unnamed_767
Caption: DMSO and shMfn1 TMZ cells, respectively, detected in three replicates per condition (Supplementary Dataset **S1**)  Supplementary Dataset S1
Genes (10): ATP5MF, BAX, CD9, COPA, COTL1, CTNNB1, EIF2S1, EIF2S2, GLB1, MYH10

Column: 41598_2024_51427_MOESM2_ESM.xlsx-8_ShScr_TMZ_Jensen_Enrichr-Unnamed_768
Caption: DMSO and shMfn1 TMZ cells, respectively, detected in three replicates per condition (Supplementary Dataset **S1**)  Supplementary Dataset S1
Genes (10): BAX, CD9, COPB1, EIF2S1, GALM, GRHPR, HSPA9, SIRPA, TJP2, TUFM

Column: 41598_2024_51427_MOESM2_ESM.xlsx-8_ShScr_TMZ_Jensen_Enrichr-Unnamed_769
Caption: DMSO and shMfn1 TMZ cells, respectively, detected in three replicates per condition (Supplementary Dataset **S1**)  Supplementary Dataset S1
Genes (10): BAX, CAPRIN1, FBLN1, GALM, GRHPR, HDLBP, HGS, MLKL, NRCAM, VIM

Column: 41598_2024_51427_MOESM2_ESM.xlsx-8_ShScr_TMZ_Jensen_Enrichr-Unnamed_770
Caption: DMSO and shMfn1 TMZ cells, respectively, detected in three replicates per condition (Supplementary Dataset **S1**)  Supplementary Dataset S1
Genes (10): CAPRIN1, COMT, FBLN5, GALM, HSPA4, MAN2B1, MYADM, PDIA3, SSBP1, VIM

Column: 41598_2024_51427_MOESM2_ESM.xlsx-8_ShScr_TMZ_Jensen_Enrichr-Unnamed_771
Caption: DMSO and shMfn1 TMZ cells, respectively, detected in three replicates per condition (Supplementary Dataset **S1**)  Supplementary Dataset S1
Genes (10): BLMH, CBX3, CMPK1, DPP3, GLA, MAN2B1, NSF, PVR, SSBP1, VIM

Column: 41598_2024_51427_MOESM2_ESM.xlsx-8_ShScr_TMZ_Jensen_Enrichr-Unnamed_772
Caption: DMSO and shMfn1 TMZ cells, respectively, detected in three replicates per condition (Supplementary Dataset **S1**)  Supplementary Dataset S1
Genes (10): BLMH, COL4A5, EFTUD2, GLA, NONO, POSTN, RAN, SAE1, SDCBP, SSBP1

Column: 41598_2024_51427_MOESM2_ESM.xlsx-8_ShScr_TMZ_Jensen_Enrichr-Unnamed_773
Caption: DMSO and shMfn1 TMZ cells, respectively, detected in three replicates per condition (Supplementary Dataset **S1**)  Supplementary Dataset S1
Genes (9): APLP2, BASP1, CHMP4B, COPE, DPP7, GLA, IDH2, RAN, SAE1

Column: 41598_2024_51427_MOESM2_ESM.xlsx-8_ShScr_TMZ_Jensen_Enrichr-Unnamed_774
Caption: DMSO and shMfn1 TMZ cells, respectively, detected in three replicates per condition (Supplementary Dataset **S1**)  Supplementary Dataset S1
Genes (8): ANXA11, ARHGDIA, ATP6V1A, COPE, MAN2A1, RAN, TBCA, YBX1

Column: 41598_2024_51427_MOESM2_ESM.xlsx-8_ShScr_TMZ_Jensen_Enrichr-Unnamed_775
Caption: DMSO and shMfn1 TMZ cells, respectively, detected in three replicates per condition (Supplementary Dataset **S1**)  Supplementary Dataset S1
Genes (7): C1RL, COBLL1, COPA, EIF2S2, ELAVL1, EPDR1, YBX1

Column: 41598_2024_51427_MOESM2_ESM.xlsx-8_ShScr_TMZ_Jensen_Enrichr-Unnamed_776
Caption: DMSO and shMfn1 TMZ cells, respectively, detected in three replicates per condition (Supplementary Dataset **S1**)  Supplementary Dataset S1
Genes (7): ARHGDIB, ATP1B3, EIF2S1, ELAVL1, FBLN1, MYH14, RBM3

Column: 41598_2024_51427_MOESM2_ESM.xlsx-8_ShScr_TMZ_Jensen_Enrichr-Unnamed_777
Caption: DMSO and shMfn1 TMZ cells, respectively, detected in three replicates per condition (Supplementary Dataset **S1**)  Supplementary Dataset S1
Genes (7): ATP6V1H, CASP8, FBLN5, GRHPR, HADH, PDIA6, RBM3

Column: 41598_2024_51427_MOESM2_ESM.xlsx-8_ShScr_TMZ_Jensen_Enrichr-Unnamed_778
Caption: DMSO and shMfn1 TMZ cells, respectively, detected in three replicates per condition (Supplementary Dataset **S1**)  Supplementary Dataset S1
Genes (7): ATP5MF, CAPRIN1, CASP8, DCXR, DPP3, MYH11, PDIA3

Column: 41598_2024_51427_MOESM2_ESM.xlsx-8_ShScr_TMZ_Jensen_Enrichr-Unnamed_779
Caption: DMSO and shMfn1 TMZ cells, respectively, detected in three replicates per condition (Supplementary Dataset **S1**)  Supplementary Dataset S1
Genes (7): ATP6V1D, CTPS1, DCXR, MAN2B1, NSF, SDCBP, TUFM

Column: 41598_2024_51427_MOESM2_ESM.xlsx-8_ShScr_TMZ_Jensen_Enrichr-Unnamed_780
Caption: DMSO and shMfn1 TMZ cells, respectively, detected in three replicates per condition (Supplementary Dataset **S1**)  Supplementary Dataset S1
Genes (7): APLP2, BLMH, CTPS1, DPP7, HGS, MYH10, RPS3A

Column: 41598_2024_51427_MOESM2_ESM.xlsx-8_ShScr_TMZ_Jensen_Enrichr-Unnamed_781
Caption: DMSO and shMfn1 TMZ cells, respectively, detected in three replicates per condition (Supplementary Dataset **S1**)  Supplementary Dataset S1
Genes (7): ANXA11, HSPA9, MAN2A1, MYADM, PPP2R5D, RPS3A, SAE1

Column: 41598_2024_51427_MOESM2_ESM.xlsx-8_ShScr_TMZ_Jensen_Enrichr-Unnamed_782
Caption: DMSO and shMfn1 TMZ cells, respectively, detected in three replicates per condition (Supplementary Dataset **S1**)  Supplementary Dataset S1
Genes (7): CMPK1, COBLL1, COPE, HSPA8, OXSR1, PPP2R5D, TRNT1

Column: 41598_2024_51427_MOESM2_ESM.xlsx-8_ShScr_TMZ_Jensen_Enrichr-Unnamed_783
Caption: DMSO and shMfn1 TMZ cells, respectively, detected in three replicates per condition (Supplementary Dataset **S1**)  Supplementary Dataset S1
Genes (7): CKAP5, COL4A5, HSPA4, MYH14, OXSR1, PDIA6, YBX1

Column: 41598_2024_51427_MOESM2_ESM.xlsx-8_ShScr_TMZ_Jensen_Enrichr-Unnamed_784
Caption: DMSO and shMfn1 TMZ cells, respectively, detected in three replicates per condition (Supplementary Dataset **S1**)  Supplementary Dataset S1
Genes (7): ATP6V1H, CHMP4B, CKAP5, DNM2, ELAVL1, IDH1, PDIA4

Column: 41598_2024_51427_MOESM2_ESM.xlsx-8_ShScr_TMZ_Jensen_Enrichr-Unnamed_785
Caption: DMSO and shMfn1 TMZ cells, respectively, detected in three replicates per condition (Supplementary Dataset **S1**)  Supplementary Dataset S1
Genes (7): ATP6V1A, DCT, DNM2, IDH2, MYH11, RBM3, TUFM

Column: 41598_2024_51427_MOESM2_ESM.xlsx-8_ShScr_TMZ_Jensen_Enrichr-Unnamed_786
Caption: DMSO and shMfn1 TMZ cells, respectively, detected in three replicates per condition (Supplementary Dataset **S1**)  Supplementary Dataset S1
Genes (7): ATP6V1D, CASP8, DCT, HGS, HSPA2, MYH9, PMEL

Column: 41598_2024_51427_MOESM2_ESM.xlsx-8_ShScr_TMZ_Jensen_Enrichr-Unnamed_787
Caption: DMSO and shMfn1 TMZ cells, respectively, detected in three replicates per condition (Supplementary Dataset **S1**)  Supplementary Dataset S1
Genes (7): COPA, DCXR, EOGT, MYH10, MYH9, PFDN2, TBCA

Column: 41598_2024_51427_MOESM2_ESM.xlsx-8_ShScr_TMZ_Jensen_Enrichr-Unnamed_788
Caption: DMSO and shMfn1 TMZ cells, respectively, detected in three replicates per condition (Supplementary Dataset **S1**)  Supplementary Dataset S1
Genes (7): CTPS1, EIF2S1, FBLN1, HSPA9, MYADM, PFDN2, THOP1

Column: 41598_2024_51427_MOESM2_ESM.xlsx-8_ShScr_TMZ_Jensen_Enrichr-Unnamed_789
Caption: DMSO and shMfn1 TMZ cells, respectively, detected in three replicates per condition (Supplementary Dataset **S1**)  Supplementary Dataset S1
Genes (7): CMPK1, FBLN5, GRHPR, HSPA8, RPS3A, THOP1, USP14

Column: 41598_2024_51427_MOESM2_ESM.xlsx-8_ShScr_TMZ_Jensen_Enrichr-Unnamed_790
Caption: DMSO and shMfn1 TMZ cells, respectively, detected in three replicates per condition (Supplementary Dataset **S1**)  Supplementary Dataset S1
Genes (7): CMPK2, DPP3, HSPA4, MAN2B2, PDXK, PPP2R5D, USP14

Column: 41598_2024_51427_MOESM2_ESM.xlsx-8_ShScr_TMZ_Jensen_Enrichr-Unnamed_791
Caption: DMSO and shMfn1 TMZ cells, respectively, detected in three replicates per condition (Supplementary Dataset **S1**)  Supplementary Dataset S1
Genes (7): IDH1, MAN2B1, OXSR1, PDXK, SDCBP, STAM2, TFPI

Column: 41598_2024_51427_MOESM2_ESM.xlsx-8_ShScr_TMZ_Jensen_Enrichr-Unnamed_792
Caption: DMSO and shMfn1 TMZ cells, respectively, detected in three replicates per condition (Supplementary Dataset **S1**)  Supplementary Dataset S1
Genes (7): ATP6V1A, BLMH, CKAP5, DPP7, HSPD1, IDH2, TFPI

Column: 41598_2024_51427_MOESM2_ESM.xlsx-8_ShScr_TMZ_Jensen_Enrichr-Unnamed_793
Caption: DMSO and shMfn1 TMZ cells, respectively, detected in three replicates per condition (Supplementary Dataset **S1**)  Supplementary Dataset S1
Genes (7): COPE, DNM2, HSPA2, HSPD1, IDI1, MAN2A1, STRN3

Column: 41598_2024_51427_MOESM2_ESM.xlsx-8_ShScr_TMZ_Jensen_Enrichr-Unnamed_794
Caption: DMSO and shMfn1 TMZ cells, respectively, detected in three replicates per condition (Supplementary Dataset **S1**)  Supplementary Dataset S1
Genes (7): COBLL1, COPB2, DBI, DCT, GMDS, STRN3, TBCA

Column: 41598_2024_51427_MOESM2_ESM.xlsx-8_ShScr_TMZ_Jensen_Enrichr-Unnamed_795
Caption: DMSO and shMfn1 TMZ cells, respectively, detected in three replicates per condition (Supplementary Dataset **S1**)  Supplementary Dataset S1
Genes (7): COPA, EIF2S1, FAM120A, GMDS, MYH14, MYH9, YBX1

Column: 41598_2024_51427_MOESM2_ESM.xlsx-8_ShScr_TMZ_Jensen_Enrichr-Unnamed_796
Caption: DMSO and shMfn1 TMZ cells, respectively, detected in three replicates per condition (Supplementary Dataset **S1**)  Supplementary Dataset S1
Genes (7): ATP6V1H, COPB1, FAM120A, GRHPR, MAPK1, PFDN2, SGSH

Column: 41598_2024_51427_MOESM2_ESM.xlsx-8_ShScr_TMZ_Jensen_Enrichr-Unnamed_797
Caption: DMSO and shMfn1 TMZ cells, respectively, detected in three replicates per condition (Supplementary Dataset **S1**)  Supplementary Dataset S1
Genes (7): BPNT1, FBLN1, MAN2B2, MAPK1, MYH11, RPS4X, THOP1

Column: 41598_2024_51427_MOESM2_ESM.xlsx-8_ShScr_TMZ_Jensen_Enrichr-Unnamed_798
Caption: DMSO and shMfn1 TMZ cells, respectively, detected in three replicates per condition (Supplementary Dataset **S1**)  Supplementary Dataset S1
Genes (7): ALDH2, ATP6V1D, BPNT1, BUB3, FBLN5, MAN2B1, USP14

Column: 41598_2024_51427_MOESM2_ESM.xlsx-8_ShScr_TMZ_Jensen_Enrichr-Unnamed_799
Caption: DMSO and shMfn1 TMZ cells, respectively, detected in three replicates per condition (Supplementary Dataset **S1**)  Supplementary Dataset S1
Genes (7): BLMH, BUB3, GUSB, MYH10, PDXK, SDCBP, SGTA

Column: 41598_2024_51427_MOESM2_ESM.xlsx-8_ShScr_TMZ_Jensen_Enrichr-Unnamed_800
Caption: DMSO and shMfn1 TMZ cells, respectively, detected in three replicates per condition (Supplementary Dataset **S1**)  Supplementary Dataset S1
Genes (7): CXCL1, DCXR, DPP7, HSPA9, NAP1L1, SGTA, TFPI

Column: 41598_2024_51427_MOESM2_ESM.xlsx-8_ShScr_TMZ_Jensen_Enrichr-Unnamed_801
Caption: DMSO and shMfn1 TMZ cells, respectively, detected in three replicates per condition (Supplementary Dataset **S1**)  Supplementary Dataset S1
Genes (7): DBI, HSPA8, HSPD1, MAN2A1, NAP1L1, NAP1L4, PLAUR

Column: 41598_2024_51427_MOESM2_ESM.xlsx-8_ShScr_TMZ_Jensen_Enrichr-Unnamed_802
Caption: DMSO and shMfn1 TMZ cells, respectively, detected in three replicates per condition (Supplementary Dataset **S1**)  Supplementary Dataset S1
Genes (7): COBLL1, HSPA4, NAP1L4, RPS3A, SGSH, STRN3, XPNPEP1

Column: 41598_2024_51427_MOESM2_ESM.xlsx-8_ShScr_TMZ_Jensen_Enrichr-Unnamed_803
Caption: DMSO and shMfn1 TMZ cells, respectively, detected in three replicates per condition (Supplementary Dataset **S1**)  Supplementary Dataset S1
Genes (7): GMDS, IDH1, OXSR1, RPS4X, SSBP1, UAP1L1, XPNPEP1

Column: 41598_2024_51427_MOESM2_ESM.xlsx-8_ShScr_TMZ_Jensen_Enrichr-Unnamed_804
Caption: DMSO and shMfn1 TMZ cells, respectively, detected in three replicates per condition (Supplementary Dataset **S1**)  Supplementary Dataset S1
Genes (7): ALDH2, ATP6V1H, DNM1, FAM120A, IDH2, SCLY, SSBP1

Column: 41598_2024_51427_MOESM2_ESM.xlsx-8_ShScr_TMZ_Jensen_Enrichr-Unnamed_805
Caption: DMSO and shMfn1 TMZ cells, respectively, detected in three replicates per condition (Supplementary Dataset **S1**)  Supplementary Dataset S1
Genes (7): ABCE1, DNM2, GUSB, HSPA2, MAPK1, MYH11, SCLY

Column: 41598_2024_51427_MOESM2_ESM.xlsx-8_ShScr_TMZ_Jensen_Enrichr-Unnamed_806
Caption: DMSO and shMfn1 TMZ cells, respectively, detected in three replicates per condition (Supplementary Dataset **S1**)  Supplementary Dataset S1
Genes (6): ABCE1, ATP6V1D, BPNT1, DCT, DCXR, TBCA

Column: 41598_2024_51427_MOESM2_ESM.xlsx-8_ShScr_TMZ_Jensen_Enrichr-Unnamed_807
Caption: DMSO and shMfn1 TMZ cells, respectively, detected in three replicates per condition (Supplementary Dataset **S1**)  Supplementary Dataset S1
Genes (5): BUB3, EIF2S1, MYH10, MYH9, PLAUR

Column: 41598_2024_51427_MOESM2_ESM.xlsx-8_ShScr_TMZ_Jensen_Enrichr-Unnamed_808
Caption: DMSO and shMfn1 TMZ cells, respectively, detected in three replicates per condition (Supplementary Dataset **S1**)  Supplementary Dataset S1
Genes (5): CDH13, GRHPR, HSPA9, RPS3A, SGTA

Column: 41598_2024_51427_MOESM2_ESM.xlsx-8_ShScr_TMZ_Jensen_Enrichr-Unnamed_809
Caption: DMSO and shMfn1 TMZ cells, respectively, detected in three replicates per condition (Supplementary Dataset **S1**)  Supplementary Dataset S1
Genes (5): MAN2B2, MLKL, NAP1L1, OXSR1, PFDN2

Column: 41598_2024_51427_MOESM2_ESM.xlsx-8_ShScr_TMZ_Jensen_Enrichr-Unnamed_810
Caption: DMSO and shMfn1 TMZ cells, respectively, detected in three replicates per condition (Supplementary Dataset **S1**)  Supplementary Dataset S1
Genes (5): DNASE2, DNM1, HSPA4, MAN2B1, NAP1L4

Column: 41598_2024_51427_MOESM2_ESM.xlsx-8_ShScr_TMZ_Jensen_Enrichr-Unnamed_811
Caption: DMSO and shMfn1 TMZ cells, respectively, detected in three replicates per condition (Supplementary Dataset **S1**)  Supplementary Dataset S1
Genes (5): BLMH, CBX3, DNM2, HAGH, XPNPEP1

Column: 41598_2024_51427_MOESM2_ESM.xlsx-8_ShScr_TMZ_Jensen_Enrichr-Unnamed_812
Caption: DMSO and shMfn1 TMZ cells, respectively, detected in three replicates per condition (Supplementary Dataset **S1**)  Supplementary Dataset S1
Genes (5): CXCL1, MYH9, NONO, SSBP1, USP14

Column: 41598_2024_51427_MOESM2_ESM.xlsx-8_ShScr_TMZ_Jensen_Enrichr-Unnamed_813
Caption: DMSO and shMfn1 TMZ cells, respectively, detected in three replicates per condition (Supplementary Dataset **S1**)  Supplementary Dataset S1
Genes (5): CAMK2D, CDH13, DBI, IDH2, SCLY

Column: 41598_2024_51427_MOESM2_ESM.xlsx-8_ShScr_TMZ_Jensen_Enrichr-Unnamed_814
Caption: DMSO and shMfn1 TMZ cells, respectively, detected in three replicates per condition (Supplementary Dataset **S1**)  Supplementary Dataset S1
Genes (5): ABCE1, PDXK, PFDN2, TBCA, YBX1

Column: 41598_2024_51427_MOESM2_ESM.xlsx-12_shMfn1_DMSO_Jensen_Enrichr-Genes
Caption: DMSO and shMfn1 TMZ cells, respectively, detected in three replicates per condition (Supplementary Dataset **S1**)  Supplementary Dataset S1
Genes (378): ACLY, ACTB, ACTC1, ACTL6A, ACTN1, ACTR1B, ACTR2, ACTR3, ADAM10, ADAMTS1, ADSL, AHCY, AK2, AKR1B1, ALB, ANGPT2, ANP32A, ANXA2, ANXA5, AP1B1, AP2M1, APEX1, APLP2, APOE, APP, ARHGDIA, ARL3, ARSA, ASAH1, ATIC, ATP1A1, ATP6AP1, ATP6V1A, B2M, BSG, BTF3, BUB3, C2, CA6, CACYBP, CALM3, CALU, CANT1, CAP1, CAPZB, CBR1, CBR3, CBX1, CBX3, CCL5, CCT2, CCT3, CCT6A, CCT8, CD44, CDC42, CDH2, CDK2, CDV3, CFL1, CFL2, CHID1, CHMP3, CHPF, CLIC4, CLSTN1, CLTC, CNTFR, COL1A1, COPA, COPB2, COPS4, CRIP2, CRK, CS, CSE1L, CSF1, CST3, CST6, CTSA, CTSB, CTSZ, CUL1, CXCL10, CYB5A, CYCS, CYFIP1, DAG1, DBNL, DCT, DDB1, DDX17, DDX39A, DDX39B, DDX5, DHFR, DKK3, DNAJC3, DPP7, DPYSL2, DUT, DYNC1H1, ECM1, EDF1, EEF1A1, EEF1A2, EEF1G, EEF2, EFTUD2, EIF3A, EIF3H, EIF3L, EIF4A1, EIF5A, ENG, ENO1, ERP44, EWSR1, EZR, FABP5, FASN, FDPS, FKBP4, FLNA, FLNB, FN1, FTH1, FUS, GANAB, GAPDH, GDI2, GLG1, GM2A, GNAS, GNB1, GNPDA1, GNPTG, GNS, GOT1, GPC1, GPI, GPNMB, GRB2, GRN, GSR, GSTM1, GSTM2, GUSB, H4C1, HEXA, HIC2, HINT1, HMGB1, HNRNPA3, HNRNPH1, HNRNPL, HPRT1, HSP90AA1, HSP90AB1, HSPA1L, HSPA2, HSPA4, HSPA5, HSPA8, HSPD1, HSPE1, HSPG2, IDH1, IDI1, IFNAR2, IGF2R, IGFBP4, IGSF8, IMPDH2, ITGB1, KHSRP, KIF5B, KPNB1, KRT17, KRT76, LAMB2, LAMP1, LAMP2, LAP3, LDHA, LDHB, LDLR, LGALS1, LGALS3BP, LMNA, LMNB1, LRRC4B, LSM3, MAN2A1, MAN2B1, MANBA, MAP4, MAPK1, MAPRE1, MARCKS, MARCKSL1, MAT2A, MCM2, MCM3, MCM7, MDH1, MDH2, MET, MFGE8, MGAT5, MINPP1, MMP14, MOB1B, MSN, MTAP, NAGLU, NAMPT, NAPA, NARS1, NDRG1, NEB, NID1, NIF3L1, NME1, NMT1, NOLC1, NONO, NOP2, NPM1, NRCAM, NRP2, NSFL1C, NUCB1, NUCLEOLIN, NUDC, P4HB, PABPC1, PARK7, PCNA, PCNP, PDCD6IP, PDIA3, PDXK, PFN1, PHF5A, PHGDH, PKLR, PLA2G2E, PLAUR, PLOD2, PMEL, PPIA, PPIL1, PPP2R1A, PRDX2, PRKCSH, PRMT1, PROCR, PROS1, PSAP, PSMA5, PSMA6, PSMB4, PSMB5, PSMB6, PSMC5, PSMD11, PSMD14, PSME3, PTBP1, PTGES3, PTPRS, PYGB, QDPR, QSOX1, RAB11B, RAB1A, RAB5C, RAB7A, RAC1, RAN, RANBP1, RBBP4, RCC2, RDX, RPL13A, RPL30, RPL4, RPL5, RPLP0, RPS14, RPS16, RPS19, RPS2, RPS26, RPS3, RPS4X, RPS5, RPS6, RPS7, RPS9, RPSA, RRM1, RRM2, SAE1, SCRN1, SDC4, SDCBP, SDF4, SERPINB6, SERPINE2, SET, SF3A1, SF3B3, SFPQ, SGTA, SIL1, SIRPA, SLC25A4, SLC25A5, SLC3A2, SMPD1, SND1, SNRPA, SNRPD2, SNRPD3, SNRPE, SNRPN, SNX3, SOD1, SORT1, SPARC, SPTAN1, SPTBN1, SRSF1, ST3GAL6, STIP1, STRAP, STX12, STX7, SUMO2, SYNCRIP, TCN2, TCP1, TF, TFG, TFRC, TPD52, TPI1, TPM1, TPM2, TPM3, TPM4, TSG101, TUBA1A, TUBA1C, TUBB3, TXN, TYRP1, UBA1, UBE2I, UBE2K, UBE2L3, UBE2N, UGP2, USP14, USP5, VAT1, VCL, VCP, VIM, VPS29, WBP2, WDR1, XPNPEP1, YBX1, YWHAB, YWHAE

Column: 41598_2024_51427_MOESM2_ESM.xlsx-12_shMfn1_DMSO_Jensen_Enrichr-Unnamed_9
Caption: DMSO and shMfn1 TMZ cells, respectively, detected in three replicates per condition (Supplementary Dataset **S1**)  Supplementary Dataset S1
Genes (400): ACLY, ACTB, ACTL6A, ACTN1, ACTR1B, ACTR2, ACTR3, ADAMTS1, ADSL, AGRN, AGT, AHCY, AK2, AKR1A1, AKR1B1, ALB, ALDOA, ANGPT2, ANP32A, ANXA2, AP1B1, AP2M1, APEX1, APLP2, APOE, APP, ARHGDIA, ARL3, ARPC2, ARPC3, ARSA, ASAH1, ASL, ATIC, ATP1A1, ATP6AP1, ATP6V1A, B2M, BSG, BUB3, CA6, CACYBP, CALM3, CALU, CAND1, CAPRIN1, CAPZA1, CBR1, CBX1, CBX3, CCL5, CCT2, CCT3, CCT6A, CD44, CD81, CDC42, CDH2, CDK2, CDV3, CFL1, CFL2, CHMP3, CHMP4B, CHPF, CKB, CLIC1, CLIC4, CLSTN1, CLTC, CNTFR, COPA, COPB2, COPE, COPS4, COPS6, COTL1, CPE, CRIP2, CSF1, CSRP1, CST3, CTSA, CTSB, CTSD, CTSZ, CUL1, CXCL10, CYB5A, CYCS, CYFIP1, DAG1, DBNL, DDB1, DDX39A, DDX39B, DDX5, DHFR, DNAJA2, DNAJC3, DPYSL2, DUT, DYNC1H1, ECM1, EEF1A1, EEF1A2, EEF1G, EEF2, EIF2S1, EIF3A, EIF3F, EIF3H, EIF4A1, EIF4H, ENG, ENO1, ENPP2, ETF1, EWSR1, EZR, FDPS, FKBP4, FLNA, FSTL1, FTH1, FUS, GAA, GANAB, GAPDH, GDI1, GDI2, GGH, GLO1, GM2A, GNAS, GNB1, GNPDA1, GOT1, GOT2, GPC1, GPI, GPNMB, GPS1, GRB2, GRN, GSR, GSTM1, GSTM2, GSTP1, GUSB, H4C1, HEXA, HINT1, HMCN1, HMGB1, HMGB2, HNRNPA1, HNRNPA2B1, HNRNPAB, HNRNPF, HNRNPK, HNRNPR, HPRT1, HSP90AA1, HSP90AB1, HSP90B1, HSPA2, HSPA4, HSPA5, HSPA8, HSPD1, HSPE1, HSPG2, IDH1, IDI1, IFI30, IFNAR2, IGFBP4, IGSF8, IMPDH2, IPO5, ITGB1, KIF5B, KPNB1, KRT17, LAMA4, LAMB1, LAMB2, LAMP1, LAMP2, LAP3, LASP1, LDHA, LDHB, LDLR, LGALS1, LGALS3BP, LMNA, LMNB1, MAD2L1, MANBA, MAP4, MAPK1, MAPRE1, MARCKS, MARCKSL1, MASP1, MAT2A, MCAM, MCM3, MCM4, MCM6, MCM7, MDH1, MDH2, MET, MFGE8, MIF, MMP14, MSN, MTAP, MTHFD1, NAGLU, NAPA, NASP, NDRG1, NEB, NEU1, NID1, NIF3L1, NMT1, NOLC1, NONO, NOP2, NPM1, NRP2, NUCB1, NUCLEOLIN, NUDC, OLA1, P4HB, PABPC1, PAFAH1B1, PARK7, PCNA, PDCD6IP, PDIA6, PDXK, PEBP1, PGAM1, PGK1, PGLS, PHF5A, PHGDH, PKM, PLAUR, PLBD2, PLOD2, PLOD3, PMEL, PPIA, PPIB, PPIH, PPIL1, PRDX1, PRDX2, PRKCSH, PRMT1, PROCR, PROS1, PSAP, PSMA1, PSMA3, PSMA4, PSMA6, PSMB4, PSMB6, PSMC1, PSMD11, PSMD13, PSMD14, PTBP1, PTGES3, PYGB, QDPR, QSOX1, RAB11B, RAB1A, RAB5C, RAB7A, RAC1, RAN, RANBP1, RBBP4, RCC2, RDX, RPL11, RPL12, RPL15, RPL30, RPL34, RPL36A, RPL5, RPLP0, RPS14, RPS15A, RPS17, RPS19, RPS21, RPS27A, RPS6, RPS7, RPS9, RPSA, RRM1, RRM2, SCPEP1, SDC4, SDCBP, SDF4, SEMA4B, SERPINE2, SET, SF3A1, SF3B3, SFPQ, SGTA, SH3GL1, SIRPA, SLC3A2, SMPD1, SND1, SNRPA, SNRPD2, SNRPD3, SNRPE, SNRPN, SNX3, SOD1, SORT1, SPARC, SPTAN1, SPTBN1, SRM, SRRM1, SRSF2, SRSF6, ST3GAL6, STIP1, STRAP, STX12, STX7, SUB1, SUGT1, SUMO2, TALDO1, TBCA, TCN2, TCP1, TF, TFG, TFRC, TIMP2, TKT, TLN1, TMPO, TPI1, TPM1, TPM3, TPM4, TPP2, TPT1, TRNT1, TSG101, TSN, TSPAN4, TUBA1C, TXN, TXNL1, TYRP1, UBA1, UBE2D3, UBE2I, UBE2K, UBE2N, UGP2, USP14, USP5, VCL, VCP, VIM, VPS29, VPS35, WBP2, WDR1, XPNPEP1, YBX1, YWHAB, YWHAE, YWHAZ

Column: 41598_2024_51427_MOESM2_ESM.xlsx-12_shMfn1_DMSO_Jensen_Enrichr-Unnamed_10
Caption: DMSO and shMfn1 TMZ cells, respectively, detected in three replicates per condition (Supplementary Dataset **S1**)  Supplementary Dataset S1
Genes (391): ACTB, ACTC1, ACTL6A, ACTN1, ACTN4, ACTR1B, ACTR2, ADAM10, ADSL, AGA, AGRN, AGT, AHCY, AK2, AKR1A1, AKR1B1, ALB, ALDOA, ALDOC, ANGPT2, ANP32A, ANXA2, ANXA5, AP1B1, AP2M1, APEX1, APLP2, APOE, APP, ARHGDIA, ARL3, ARPC1B, ARPC2, ARPC4, ASNS, ATP1A1, ATP6AP1, ATP6V1A, ATP6V1B2, ATXN10, B2M, BSG, BTF3, BUB3, CACYBP, CALM3, CALU, CANT1, CAPRIN1, CAPZA2, CAPZB, CBR1, CBX1, CBX3, CCL5, CCT2, CD44, CD81, CDC37, CDC42, CDH2, CDK2, CDV3, CFL1, CHMP3, CHMP4B, CHPF, CLIC1, CLIC4, CLSTN1, CLTC, CNTFR, COPA, COPE, CP, CPE, CRK, CRMP1, CSF1, CST3, CTSB, CTSZ, CUL1, CXCL10, CYCS, CYFIP1, DAG1, DBI, DBNL, DCPS, DDB1, DDX39A, DDX39B, DDX5, DNAJC3, DPYSL2, DSTN, DYNC1H1, ECM1, EEF1A2, EEF2, EIF2S1, EIF3A, EIF3B, EIF3E, EIF3F, EIF4A1, ENG, ENO1, EPDR1, EWSR1, EZR, FABP5, FAM3C, FASN, FBLN1, FDPS, FKBP4, FLNA, FLNB, FN1, FTH1, FUS, G3BP1, GAA, GANAB, GAPDH, GDI1, GLO1, GM2A, GNAS, GNG12, GNPDA1, GOT1, GOT2, GPC1, GPI, GPNMB, GPS1, GRB2, GRN, GSR, GSTM1, GSTP1, GUSB, H4C1, HDGF, HEXA, HMCN1, HMGB1, HMGB2, HNRNPA1, HNRNPA2B1, HNRNPAB, HNRNPF, HNRNPH1, HNRNPK, HNRNPR, HSP90AA1, HSP90AB1, HSP90B1, HSPA1L, HSPA2, HSPA4, HSPA5, HSPA8, HSPD1, HSPE1, HSPG2, HSPH1, IDH1, IFI30, IGF2R, IGFBP4, IMPDH2, ITGB1, KHSRP, KIF5B, KRT17, KRT76, LAMB1, LAMB2, LAMC1, LAMP1, LAMP2, LAP3, LASP1, LDHA, LDLR, LGALS1, LMNA, LMNB1, MAD2L1, MANBA, MAP4, MAPK1, MAPRE1, MAT2A, MCAM, MCM3, MCM4, MCM6, MCM7, MDH1, MDH2, MET, MFGE8, MIF, MSN, MTHFD1, NAGLU, NAMPT, NASP, NEB, NEO1, NME1, NMT1, NOLC1, NONO, NPC2, NPM1, NRCAM, NUCB1, NUCKS1, NUCLEOLIN, NUDC, NUDT5, OLA1, OTUB1, P4HB, PABPC1, PAFAH1B1, PAICS, PARK7, PCNA, PDCD6IP, PDIA6, PDXK, PEBP1, PGAM1, PGD, PGK1, PGLS, PGM1, PGP, PHF5A, PKLR, PKM, PLAUR, PLOD2, PLOD3, PLS3, PMEL, PPIA, PPIH, PPP2R1A, PPT1, PRDX1, PRDX6, PRKCSH, PRMT1, PROCR, PROS1, PSAP, PSAT1, PSMA1, PSMA2, PSMA3, PSMA4, PSMA6, PSMA7, PSMC5, PSMD11, PSMD14, PSMD2, PSMD3, PTBP1, PYGB, QSOX1, RAB1A, RAB5C, RAB7A, RAC1, RAN, RANBP1, RCC2, RDX, REXO2, RHOG, RPL10A, RPL12, RPL13A, RPL22, RPL24, RPL30, RPL34, RPL5, RPLP0, RPS11, RPS13, RPS17, RPS2, RPS20, RPS23, RPS25, RPS3, RPS5, RPS6, RPS7, RPS8, RPS9, RPSA, RRM1, RRM2, SAE1, SAFB, SCRN1, SDC4, SDCBP, SDF4, SERPINB6, SERPINE2, SET, SF3A1, SF3B3, SFPQ, SGTA, SH3GL1, SIL1, SIRPA, SLC25A4, SLC3A2, SND1, SNRPA, SNRPD2, SNRPD3, SNRPE, SOD1, SORT1, SPARC, SPARCL1, SPR, SPTBN1, SRM, SRSF1, SRSF2, ST13, STIP1, STX12, STX7, SUMO2, SYNCRIP, TBCA, TCN2, TCP1, TF, TFG, TFRC, TIMP2, TLN1, TMPO, TPI1, TPM1, TPM2, TPM3, TPM4, TPP1, TPT1, TRNT1, TSG101, TUBA1A, TXN, TYRP1, UBA1, UBE2D3, UBE2I, UBE2L3, UBE2N, UGP2, USP14, USP5, UXS1, VCL, VCP, VPS26A, VPS29, VPS35, WBP2, WDR1, YBX1, YWHAZ
